Paper: PMC3268860
Source: Rummagene, which extracts columns of genes from supplementary tables. Genes are given as human symbols even where the study used another organism, and not in the table's order.

Column: v1.xml-Table_1-Unnamed_0
Genes (7): ADIPOQ, CALCA, CXCL10, CXCL9, IL10, IL4, IL6R
